Paper: PMC6565515
Gene lists read by software from the paper's tables and supplementary files (Rummagene). Names were converted to human gene symbols, whatever the organism studied; row order is not kept.

Column: v1.xml-Table_1-Gene_Name
Genes (26): PSMD3 B2M MMP2 PROS1 DHX9 PYCR3 HAPLN3 RAB21 ANXA11 PSMB3 ARSB ACADM F13A1 GMPPB PSMC4 AFP EPHX1 PSMC5 CAPN1 LDHB CNPY2 LRPAP1 APOB XDH COL3A1 PHGDH
